Source: Rummagene, which extracts columns of genes from supplementary tables. Genes are given as human symbols even where the study used another organism, and not in the table's order.

Genes (24): ADORA2A, CEACAM16, CHRM5, CLEC18B, CTRB1, CYP4B1, FOXJ1, FSCN3, GMNC, IHH, IP6K3, KCTD14, KIF19, LRIT1, LTA, NAA11, NANOS2, NLRP4, OIT3, OR7A5, PROK2, SERPINA5, SGO1, SPACDR
Column: 74_129_TableS1.pdf-0-Tag

Genes (26): ABCC2, ADAMTS2, ADRA2B, ALOX15B, ARRDC2, ATAD3C, CLDN9, GPR141, HEATR9, KLF15, LDLRAP1, LMNTD1, MRGPRF, NMRK2, PCP2, RRAD, SAMD11, SH2D6, SLC10A1, SLC35G6, SLC45A3, SLC4A9, TFCP2L1, TMC6, TNFRSF6B, UHRF1
Column: 74_129_TableS1.pdf-2-SLC25A30-AS1

Genes (35): AKR1C2, BOK, C20orf173, C6orf118, C9orf153, CCNA2, CDK18, CEL, DNAH11, DOCK5, EPCIP, ERN2, FAM151A, FANCB, FOXO4, HIF3A, HSPB7, LDHAL6B, LMNTD2, LRRC46, MAMDC4, OVCH2, PMEL, PRKX, QDPR, SAP25, SERPINF2, SHISA2, SLC38A2, SLC5A3, SLC6A9, TMPRSS5, TSACC, WDR38, ZIC5
Column: 74_129_TableS1.pdf-3-GJA9-MYCBP

Genes (35): CCKBR, CLMN, COL8A2, CPLX1, CPM, DNAAF8, FAM222A, FKBP5, HPN, IL36R, KIF1C, MCM7, MGAM, MID1IP1, MS4A14, NLRP14, PCDHGC5, PLPP2, PPFIBP2, PRSS8, RND1, S100A4, SCG2, SLC7A9, SMTN, SOHLH1, SPDYA, SVOP, SYP, TJP3, TLDC2, TPBGL, TRIM54, TSHR, TUBB3
Column: 74_129_TableS1.pdf-4-CNTFR-AS1

Genes (33): ABCC11, ADAD2, C11orf21, C1QL3, CENPH, CHGB, COL5A2, CRYM, DHRS11, DUSP5, GCKR, GCNT4, GJA5, GLP2R, HHLA2, IL4I1, KAZALD1, KMO, LYRM9, MDH1B, PAK1, PTPRQ, RBM3, RIIAD1, SCN11A, SEMA3G, SH2D5, SPRED3, SPTSSB, TINAG, TRPA1, VSNL1, WNT1
Column: 74_129_TableS1.pdf-5-RDH12

Genes (32): ARL4D, ARL5C, BEX5, C3orf80, CCDC184, CITED1, COLEC10, ETV7, FBLN7, GADD45A, GBP4, HCRTR1, HTR3B, IGFN1, IL33, IQGAP3, KCNE2, MSC, NRN1, OR1F1, OTOGL, PLK4, PNMA3, PRMT8, PSG8, RFX8, SDS, SLC16A6, SLC30A3, SPDEF, STAT4, ZBBX
Column: 74_129_TableS1.pdf-6-ANGPTL4

Genes (31): ADRA1D, ALOX12B, AQP8, ATOH7, BAAT, CD244, CD38, CYP24A1, DHDH, DUSP4, F3, FREM3, HEPACAM2, IFNL1, KCNE5, KRT81, MCHR1, MROH5, MUC5B, NKG7, OTOG, PCDH8, PPEF1, PRSS35, RAB17, RGS4, RPH3A, SFTPA1, SOWAHB, SUCNR1, TAC1
Column: 74_129_TableS1.pdf-7-GBP6

Genes (29): ADCYAP1, AHSG, ATP12A, CALML3, CARTPT, CRH, CSF3, DLX4, ELANE, EXOC3L4, HES5, HSPB3, KIF2B, KLHDC7B, KRT5, MAS1, MPO, MUC5AC, MYBL2, NAT16, NEUROD6, PCSK1, PRTN3, RFX6, RRM2, SLC39A2, SLN, SST, VGF
Column: 74_129_TableS1.pdf-8-ABCC12

Genes (42): ARL8A, ATP1B1, AZIN2, BCL2L15, CD244, CDC42, DIPK1A, DNAJC6, DNM3, EPS15, HFM1, ITGB3BP, LEPR, LRRC40, LRRC8B, MIGA1, MSTO1, NBPF9, NDC1, NUF2, PAPPA2, PFDN2, PIGK, PLA2G4A, PRKACB, PTBP2, RAB3B, RABGAP1L, RHCE, SAMD13, SLC71A1, STMN1, STXBP3, SYT11, SYT6, TIPRL, TNNI3K, TSEN15, VAMP4, VCAM1, WARS2, YOD1
Column: 74_129_TableS2.pdf-0-refGene

Genes (36): ADSS2, AKR1A1, ALG6, ATP6V0B, BTF3L4, CITED4, COA7, CRYZ, CTBS, CYP4A11, DHCR24, EBNA1BP2, FUCA1, IFI6, INTS7, ISG15, LGALS8, LPGAT1, NPPA, PDIK1L, PITHD1, PPT1, PSMB2, RPE65, SDHB, SELENOF, SNRNP40, SRP9, STX12, TMEM59, TOMM20, TRIM63, UTP11, ZMYND12, ZNF670, ZNF684
Column: 74_129_TableS2.pdf-1-SYT14

Genes (33): AGL, ALDH9A1, ALG14, ARHGEF2, ATP5PB, BCAS2, CAPZA1, CEPT1, CKS1B, CREG1, EXTL2, F5, GLMN, HENMT1, HJV, HORMAD1, KYAT3, LRIF1, NDUFS2, PIGC, PROK1, PRR9, PSMA5, PSMB4, RTCA, S100A8, S100A9, SELP, SORT1, TADA1, TAGLN2, THEM5, UHMK1
Column: 74_129_TableS2.pdf-2-GTF2B

Genes (31): ACTN2, ADORA1, AIDA, ARPC5, ARV1, B3GALT2, BPNT1, CR2, DEGS1, DTL, FBXO28, FH, GLUL, IL24, KLHL12, NUCKS1, OR2T4, PDC, PFKFB2, RGS1, RGS16, RHEX, SCCPDH, SERTAD4, TATDN3, TIMM17A, TSNAX, UCHL5, ZNF281, ZNF648, ZNF669
Column: 74_129_TableS2.pdf-3-SNORD47

Genes (40): ABCA12, ABCB11, ACVR1C, AGPS, APOB, BUB1, C1D, CARF, CKAP2L, CLEC4F, DNAJC10, ECRG4, ETAA1, EVA1A, GCA, GEN1, KCNS3, LRPPRC, MFSD6, MYO3B, NABP1, OLA1, ORC4, PSMD14, RAB6D, RTN4, SELENOI, SESTD1, SPC25, SRBD1, STRN, SUCLG1, THNSL2, TMBIM1, TSLIG3A, WDR75, XRCC5, YIPF4, ZRANB3, ZSWIM2
Column: 74_129_TableS2.pdf-4-TMEFF2

Genes (29): ACP1, ACSL3, ACTR2, C1GALT1C1L, CALM2, CCT7, CD207, COL6A3, DDX1, DNER, DYNC2LI1, ERLEC1, FABP1, FBXO36, FEZ2, IL33R, LGALSL, MCEE, MTHFD2, PIGF, PROKR1, PSMD1, RAB1A, RSAD2, SF3B6, TMEM17, TMEM18, WDR54, YWHAQ
Column: 74_129_TableS2.pdf-5-FARSB

Genes (33): BZW1, CCL20, CDCA7, COQ10B, DYNC1I2, EEF1B2, HNMT, HSPE1, IFT70A, IL1A, IL1B, INSIG2, LANCL1, MCM6, MMADHC, MRPS9, NDUFB3, NDUFS1, NIF3L1, NIFK, ORMDL1, PLEKHB2, POTEF, PPIL3, RAB6C, RBM43, RGPD4, SCRN3, SP140, STAM2, STAT1, VMA22, WDR12
Column: 74_129_TableS2.pdf-6-LOC100287010

Genes (34): CD200, CEP97, CHMP2B, CHRND, CLASP2, CMSS1, COPG1, COPS8, DBR1, DHX36, ECT2, FANCD2, GADL1, HLTF, IFT80, IGSF11, KCNAB1, MRPL3, MUC13, NLGN1, OTOL1, PEX5L, PIK3CB, POC1A, PPP2R3A, PTX3, RYBP, SACM1L, SELENOT, SERPINI1, SLC7A14, SNX4, TMEM212, UBE2E1
Column: 74_129_TableS2.pdf-7-ECEL1

Genes (37): ABHD10, ABHD6, ARF4, ARL6IP5, ARL8B, ATG3, CD47, CGGBP1, CIP2A, DYNC1LI1, EIF1B, EPM2AIP1, GPR15, HHLA2, HIGD1A, IL1RAP, KIAA1143, KRABD1, LMOD3, LSM3, NIT2, NSUN3, OPA1, OSTN, OXSM, PDHB, RAB5A, SLC6A6, SPCS1, SS18L2, STX19, TOMM70, TRMT10C, UBA3, UQCRC1, ZNF717, ZPLD1
Column: 74_129_TableS2.pdf-8-USP13

Genes (31): ALG1L2, ANAPC13, CASR, CD200R1, CPB1, DNAJC19, EIF5A2, FAM162A, GPR160, HACD2, IL12A, KNG1, LRRC15, LRRC34, MIX23, NDUFB4, NDUFB5, PCCB, PDCD10, PPP1R2, RBP1, RPL22L1, SLC25A36, SLC35A5, SST, SUCNR1, TIPARP, TM4SF1, TMEM207, UTS2B, WDR5B
Column: 74_129_TableS2.pdf-9-LINC01279

Genes (38): ADH1C, ATP8A1, C4orf33, CD38, CENPE, CFAP97, CISD2, COX18, DCAF16, ELOVL6, ENOPH1, EXOC1, FAM47E, HPF1, KLHL2, LAP3, MCUB, MFAP3L, MFSD8, MTTP, NDST4, OSTC, RAP1GDS1, RCHY1, RFC1, RHOH, RRH, SCFD2, SCOC, SLC30A9, SMIM14, SRD5A3, TMEM128, TMPRSS11F, TRIM2, TSPAN5, ZBED11, ZNF595
Column: 74_129_TableS2.pdf-10-LIN54

Genes (32): ANKRD50, AP1AR, C4orf36, COMMD8, COPS4, COQ2, CXCL1, CXCL10, CXCL3, CXCL8, CXXC4, DCK, DNAJB14, FAM241A, GNRHR, HSD17B11, IBSP, MAD2L1, OCIAD1, PAPSS1, PLK4, POLR2B, RASGEF1B, RUFY3, SCARB2, SGCB, SRP72, TIFA, TIGD2, TNIP3, TRAM1L1, TRMT10A
Column: 74_129_TableS2.pdf-11-SHISA3

Genes (39): AGA, ANKHD1, ANKRD31, ATG10, ATOX1, C4orf46, C5orf15, C6, C9, CDC42SE2, CLCN3, COMMD10, CTSO, DEPDC1B, ELL2, FAM174A, FASTKD3, FBN2, FGG, FNIP1, GFM2, IPO11, LIX1, MMAA, MSMO1, NDUFAF2, NUDT12, RETREG1, RICTOR, SAR1B, SCAMP1, SLC25A46, SPCS3, SPINK5, SPOCK1, TMA16, TMEM161B, UFSP2, XRCC4
Column: 74_129_TableS2.pdf-12-ABCE1

Genes (33): AK6, AMACR, ANKRA2, ARRDC3, C5orf22, C5orf34, CCT5, CENPH, COX7C, DIMT1, ESM1, F2RL1, HMGCS1, INSYN2B, KGD4, LRRC70, LYSMD3, MBLAC2, MOCS2, MTRR, NLN, NSA2, RANBP17, RASGEF1C, RIMOC1, SDHA, STC2, TAF9, TAS2R1, TMEM167A, TMEM267, TRAPPC13, TRIM23
Column: 74_129_TableS2.pdf-13-FABP6

Genes (33): AMD1, CAGE1, DCANP1, DCTN4, DNAH8, F13A1, GLO1, GRPEL2, HINT1, HMMR, IRF4, IRGM, ISOC1, LRRTM2, MAT2B, NKAIN2, NPM1, PACRG, PAIP2, PCDHB2, PJA2, PPP1R2B, PPP2CA, REEP5, SKP1, SLC26A2, SOX30, ST8SIA4, TIFAB, TTK, UBLCP1, WDR36, YIPF5
Column: 74_129_TableS2.pdf-14-RFESD

Genes (33): ADTRP, AGPAT4, C6orf52, CCNC, ECHDC1, EEF1E1, EYA4, FILIP1, GTF2H5, H1-4, H2AC12, H2AC7, H2BC11, H2BC12, H2BC5, H3C6, H4C12, KIF25, NCOA7, NHLRC1, ORC3, PCMT1, PDE10A, PKIB, PTPRK, RPP40, SLC35A1, SMIM13, SOD2, THEMIS, TMEM244, UFL1, VTA1
Column: 74_129_TableS2.pdf-15-LMBRD1

Genes (29): ASF1A, BCLAF1, C2, CDC50A, CLPSL1, COX7A2, ELOVL5, ENPP4, HBS1L, HLA-C, HLA-DQB1, HSF2, IBTK, KIAA1586, KLHL31, MAD2L1BP, OARD1, POPDC3, PTP4A1, RSPH4A, RWDD1, SDHAF4, SERINC1, TAAR5, TAAR6, TBCC, TCP11, TMEM14A, TREM1
Column: 74_129_TableS2.pdf-16-LINC01556

Genes (35): ACAT2, ACTB, AHR, BPGM, CAPZA2, CCZ1B, CYP51A1, DDC, DUS4L, ELMO1, FAM221A, FUCA2, GNAI1, GRM3, LRP11, MPC1, NAMPT, NDUFA5, POLR1F, POT1, RAPGEF5, RPA3, SBDS, SEMA3A, SEMA3C, SEMA3E, SFT2D1, SKAP2, SRPK2, STEAP1B, TBXT, TMEM106B, TPK1, TTLL2, ZC2HC1B
Column: 74_129_TableS2.pdf-17-LINC01277

Genes (34): ARMC10, BCAP29, CASD1, CBLL1, CCDC126, CCT6A, CHCHD2, DLD, FIGNL1, FIS1, GJC3, GTPBP10, HEPACAM2, LRRC17, MYO1G, NIPSNAP2, NPTX2, NPY, NSUN5, NT5C3A, OR2AE1, PPIA, PPP1R17, PSMA2, PSMC2, SDHAF3, SEC61G, SLC25A40, SRI, TFPI2, TMEM60, ZNF138, ZNF727, ZNF92
Column: 74_129_TableS2.pdf-18-KLHL7-AS1

Genes (34): ADHFE1, ANKRD7, CDH17, CEP41, COLEC10, CTAGE4, CYP7B1, DCTN6, DSCC1, EBF2, ESCO2, FMC1, HILPDA, IMPA1, INSIG1, LACTB2, LAPTM4B, MCM4, MRPS33, MTBP, MTMR7, NECAB1, PEBP4, POLB, PPP2R2A, RAB2A, SLC26A7, SMIM30, SULF1, THAP5, TMEM168, TMEM209, TPD52, TRHR
Column: 74_129_TableS2.pdf-19-DNAJB9

Genes (36): ARMC1, BNIP3L, BPNT2, C8orf89, CHCHD7, CNOT7, COPS5, CRISPLD1, CYRIB, DDHD2, DEFB109B, ELOC, FABP12, FGF20, HGSNAT, HR, LEPROTL1, LGI3, LY96, LYPLA1, MAK16, MOS, MTMR9, OR4F21, PLAG1, RBIS, SARAF, SNX16, TM2D2, TRIQK, UBE2V2, USP17L7, VDAC3, VXN, XKR9, ZFAND1
Column: 74_129_TableS2.pdf-20-WASHC5

Genes (42): AARD, ADAMTSL1, AK8, ANKRD46, AZIN1, C8orf76, CD274, CFAP95, DMAC1, EMC2, ENY2, FBXO43, FKTN, FSD1L, GGTA1, IARS1, KLF9, LURAP1L, MRPL13, MYC, NTAQ1, NUDCD1, OSTF1, PALM2AKAP2, PLGRKT, PLIN2, POLR2K, PPP6C, PSMB7, PTPRD, RAD21, RANBP6, RRM2B, SLC24A2, SLC25A32, SNX30, SQLE, TATDN1, TYRP1, VLDLR, ZNF658, ZNG1A
Column: 74_129_TableS2.pdf-21-COX6C

Genes (30): ABITRAM, ALDH1B1, C9orf72, CHMP5, ENDOG, HINT2, HNRNPH2, HSPA5, KLHL9, MRPL50, MYMK, NDUFB6, NIPSNAP3A, NMRK1, OBP2A, OR1B1, OR1L4, OR1L6, OR1L8, OR1N1, PDCL, PLAA, RADX, RBM18, SMC2, TXN, VCP, ZBTB6, ZFP37, ZNF883
Column: 74_129_TableS2.pdf-22-RRAGA

Genes (40): ACSL4, AP1S2, APOOL, ATP6AP2, BMX, CHIC1, CLCN4, CLTRN, DCAF8L1, DCAF8L2, EIF1AX, FUNDC1, GEMIN8, GK, KLHL4, MAGEH1, MBTPS2, MED14, MTMR8, NUP62CL, OTC, PHF6, PIGA, PIR, PLS3, POF1B, PRAF2, PRDX4, REPS2, RRAGB, SCML1, SERTM2, SH3BGRL, SPIN2B, STK26, TIMM17B, TMSB4X, VCF2, VEGFD, ZNF449
Column: 74_129_TableS2.pdf-23-GPM6B

Genes (32): ARMCX5, ATP6AP1, BEX4, C1GALT1C1, F8A1, IDH3G, IRS4, KDM5D, MMGT1, MOSPD1, NLGN4Y, NSDHL, PABPC5, PCDH11Y, PGRMC1, PRPS1, PSMD10, RAB33A, RAB39B, RBMX, RLIM, RPS4Y1, TAF9B, TCEAL7, TMSB15A, USP9Y, UTY, VBP1, VMA21, XPNPEP2, ZBTB33, ZFY
Column: 74_129_TableS2.pdf-24-ASB12

Genes (33): ACADSB, ADO, ANK3, ARID5B, ARL5B, ATAD1, ATP5F1C, CABCOCO1, CDC123, CDK1, COMMD3, CUL2, EIF1AY, GDI2, IDI1, KIF11, LRRTM3, MAPK8, NRBF2, OAT, OR13A1, PHYHIPL, RAB18, SLC18A2, SPAG6, STAM, THNSL1, TIMM23, TLL2, TM9SF3, TMSB4Y, UBE2D1, ZNF365
Column: 74_129_TableS2.pdf-25-DDX3Y

Genes (36): ANKRD1, ANXA7, ATP5MK, BBIP1, BLOC1S2, BNIP3, BUB3, C11orf58, CDHR1, CH25H, CLRN3, CUTC, CYP26A1, DDB1, DNTT, EIF5AL1, FAM24B, GSTO1, HSD17B12, IFIT1, IFIT5, IKZF5, KCNK18, KIFBP, LIPJ, NLRP14, PLEKHA1, PPA1, PPIF, PRDX3, PSMA1, RAB6A, SFTPA2, SLC35G1, SLC36A4, TMEM151A
Column: 74_129_TableS2.pdf-26-SNORD98

Genes (38): ACP2, API5, ARHGAP1, ASCL2, C11orf24, CFL1, CLP1, CSNK2A3, DEFB108B, EHF, EIF3M, FADS1, FAR1, FBXO3, FEN1, IFITM1, LDHA, MRPL21, MTCH2, OR52N1, OR52N5, OR5B12, OR5B21, PAFAH1B2, PLAAT5, POLR2G, PSMD13, RNH1, RRM1, SIAE, SVIP, TALDO1, TIMM10, TMEM258, TPH1, UEVLD, ZDHHC13, ZNF214
Column: 74_129_TableS2.pdf-27-NCAM1

Genes (36): AASDHPPT, AMN1, BCAT1, BIRC3, C11orf71, CFAP68, DDIAS, DERA, ERP27, ETNK1, FAR2, FDXACB1, GLIPR1L1, HOATZ, KBTBD3, KDM4D, KLHL35, LYLDT1, MMP12, MTMR2, NDUFC2, PCED1B, PPM1H, PTS, RAB38, RECQL, SC5D, SDHD, SLC11A2, SLC15A5, SLC16A7, SLC38A1, SLC4A8, STT3A, TBK1, TMEM126B
Column: 74_129_TableS2.pdf-28-LIPT2

Genes (37): ALG10, ALG10B, ARPC3, ATP5F1B, BLTP3B, C12orf60, C12orf76, CACNA1C, CFAP54, DAZAP2, DNM1L, ERGIC2, ETFRF1, FERRY3, GOLT1B, GPR84, GTSF1, HCFC2, KLHL42, KLRF1, KRT1, KRT2, LETMD1, MED21, NDUFA9, NEUROD4, PRPH, PYROXD1, RAD51AP1, RHNO1, RPAP3, SMCO3, TUBA1A, TUBA1C, USP44, USP5, VAMP1
Column: 74_129_TableS2.pdf-29-ZDHHC17

Genes (37): ACTR6, ARL1, ATXN7L3B, BBS10, CAND1, DLEU7, HSD17B6, IL26, KICS2, KPNA3, LUM, METTL1, MMAB, MRPL42, NDUFA12, NFYB, PARPBP, PCDH9, PEBP1, PWP1, RAN, RLIG1, SDSL, SLC25A3, SLC6A15, SPIC, TMBIM4, TMED2, TMTC3, TPTE2, TRIAP1, TSPAN19, UBE2N, VPS29, WASHC3, YEATS4, ZNF10
Column: 74_129_TableS2.pdf-30-SNORD59A

Genes (33): AKAP11, AKAP6, ALG5, CCDC122, CSNK1A1L, DNAJC15, EAPP, EBPL, ESD, EXOSC8, FANCM, G2E3, GPR180, KBTBD6, KCTD4, LIG4, MBNL2, MZT1, NDFIP2, NUBPL, OBI1, POMP, PSMA3, PSMA6, RFC3, SCFD1, SLC25A21, STXBP6, SUCLA2, TEX30, UFM1, USP12, USPL1
Column: 74_129_TableS2.pdf-31-MTMR6

Genes (36): ACOT1, ACTR10, ADCK1, AK7, AP5M1, ATL1, CCDC196, CFL2, CHURC1, CNIH1, DAD1, DORIP1, DTD2, EFCAB11, EIF2S1, EML1, ERH, FNTB, GMFB, GTF2A1, JKAMP, KLHL28, LGMN, MDP1, MIS18BP1, NEDD8, PALS1, PARP2, PPP2R3C, PSMC6, REM2, RTRAF, SRP54, TMED10, TRAPPC6B, WDHD1
Column: 74_129_TableS2.pdf-32-GPR137C

Genes (34): ALDH1A2, APH1B, BDKRB2, COPS2, CYP19A1, DDX24, DPH6, DPP8, EID1, EMC4, EXD1, FBN1, GALC, GLCE, GOLGA8M, GPR132, GSKIP, KNSTRN, LIPC, NDN, NDUFB1, NIPA1, NOP10, PGBD4, PIAS1, SEL1L, SEMA6D, SERPINA3, SLC24A5, TMCO5A, TRPM1, TSLIG3B, TUBGCP5, WARS1
Column: 74_129_TableS2.pdf-33-SLIRP

Genes (32): ADAMTS18, AHSP, ARPP19, CA12, CES2, CHP2, ERI2, FEM1B, IMP3, ITFG1, LARP6, LPCAT2, MEIOB, NDUFAB1, NOMO3, NPIPB9, PRSS41, PSMA4, RAB11A, RAB8B, RAMAC, RCN2, RSL24D1, SEPHS2, SNRPA1, SPESP1, THAP10, TM2D3, TM6SF1, TOX3, ZNF267, ZWILCH
Column: 74_129_TableS2.pdf-34-MAPK6

Genes (35): ADGRG5, ADPRM, ALDH3A1, APPBP2, CDC27, CES1, CFAP20, COPS3, CPD, DYNLRB2, GAS7, GLOD4, GOT2, HSBP1, ITGB3, LYRM9, MAP2K6, MIS12, MT1X, MYH1, NUDT21, NUDT7, OMG, OR3A1, OR3A2, OSGIN1, PAFAH1B1, PIGL, PRKAR1A, RFWD3, SLC25A19, TERF2IP, TMEM256, USP32, ZNF624
Column: 74_129_TableS2.pdf-35-VPS35

Genes (35): ACLY, ACTG1, AFG3L2, ATP5PD, CCL3, CFAP97D1, CLTC, CLUL1, CTAGE1, GNGT2, H3-3B, IER3IP1, IMPACT, KPNA2, KRT13, KRT39, LASP1NB, LRRC3C, MAPRE2, MRPS23, MYL12B, NAPG, NDUFV2, OSBPL1A, PIGW, PSMB3, PSMD12, RNMT, SEH1L, SLC16A6, SLC35B1, SUMO2, USP14, VPS4B, WDR7
Column: 74_129_TableS2.pdf-36-CCL2

Genes (35): APLP1, CEACAM21, CLEC17A, CNDP2, DSG1, FBXO15, HAMP, ICAM1, JAK3, MPV17L2, MRPL54, NARS1, RNASEH2A, STARD6, TBCB, TMX3, TNFSF9, TUBB4A, UQCRFS1, ZNF136, ZNF208, ZNF223, ZNF253, ZNF257, ZNF43, ZNF441, ZNF442, ZNF556, ZNF676, ZNF681, ZNF728, ZNF729, ZNF730, ZNF85, ZNF93
Column: 74_129_TableS2.pdf-37-DSC2

Genes (36): APMAP, BTBD3, CSE1L, DSTN, DTD1, GHRH, GPCPD1, GSS, ITCH, KLK8, LAIR2, LGALS16, LILRA6, MAFB, NAA20, NDUFAF5, NKX2-4, PCNA, PET117, PIGU, POLR3F, PRND, PSMC4, PSMD8, RAB22A, SEC23B, SIGLEC12, SMIM26, SNRPB, SNRPB2, TMEM230, TRMT6, TRPC4AP, VN1R2, ZIM2, ZNF888
Column: 74_129_TableS2.pdf-38-CAPNS1

Genes (30): APP, ATP5F1E, ATP5PF, ATP5PO, ATP6V1E1, AURKA, CCT8, CXADR, DMC1, DPM1, FAM3B, GET1, GSTT1, HSPA13, KLHDC7B, LIF, LOC102724594, LTN1, MX1, NCAM2, OSM, PFDN4, PIGP, PIGT, PIWIL3, RBM11, RWDD2B, SDF2L1, SH3BGR, USP16
Column: 74_129_TableS2.pdf-39-SERINC3

Genes (29): ACR, AGT, APOBEC3B, C1orf94, C4BPB, CHI3L2, CIMAP2, CR1L, FAAH, HCRTR1, HJURP, HMGCL, IGSF8, KLF17, LEMD1, NLRP3, NTRK1, PNPLA3, PYCR2, RBX1, RD3, RHOB, S100A16, S100A3, SFN, SLC25A17, SPOCD1, TMEM269, XRCC6
Column: 74_129_TableS2.pdf-40-MIR659

Genes (23): ADAMTS9, ALB, CISH, CXCL2, DDX4, ECSCR, EFHB, ENPEP, EPCAM, FAHD2B, FAM124B, FGFBP2, GBA3, IL31RA, MCM2, NCAPH, RBP2, SCN11A, SCTR, SFRP2, SH3BP5, SPINK2, TRIM61
Column: 74_129_TableS2.pdf-41-LOC101929723

Genes (27): AKR1B15, CRHBP, EDN1, FAM170A, FBXO4, FSCN1, FST, HLA-A, HSD17B8, IL6, KPNA7, MTFR2, NKX2-5, NUDT18, PEX7, POLR2J2, RP1L1, SLC25A2, SLC36A2, STMN4, SUMF2, SVOPL, USP17L1, USP17L2, WEE2, XKR5, ZNF596
Column: 74_129_TableS2.pdf-42-LINC01265

Genes (27): AWAT1, C10orf67, CCNQ, CEP55, CTSL, CYP17A1, DCAF12L1, DYDC1, FOXE1, FRG2B, KCNE5, MUC5AC, NECTIN1, NUDT2, OR1K1, OR1L1, OSR2, PALM2AKAP2, PDLIM1, PFKFB1, PLAT, PRAP1, RBM3, RP1, TM7SF2, TMEFF1, VAX1
Column: 74_129_TableS2.pdf-43-C8orf4

Genes (26): ADM, ALKBH2, C12orf71, C1QL4, COL4A1, DEUP1, ESRRB, GJA3, GPD1, H1-7, HMBS, IL22, INHBC, MRGPRX3, NUP37, OR10Q1, RASAL1, RBMXL2, RNF212B, SAA1, SAA2, SCGB1D2, SPSB2, TKFC, VWF, ZNF705A
Column: 74_129_TableS2.pdf-44-SLC25A45

Genes (31): ABCC11, ACSM3, BDKRB1, BNC1, C2CD4B, CCT6B, CEBPE, CPSF4L, CSF3, DHX58, FOS, GLTPD2, GZMB, IDH2, KRT35, NKX2-8, NMRAL1, OR1A2, PPIB, PRR11, PRSS27, RNASE7, SEMA7A, SHCBP1, SLC28A2, SLFN5, SOCS3, SYCE1L, TMEM92, TOP2A, TRAPPC2L
Column: 74_129_TableS2.pdf-45-KCNK10

Genes (31): APOBEC3H, ARHGAP40, AURKC, BTG3, CCT8L2, CD93, CYP2A13, ETFB, FAAP24, FAM209A, FBN3, FN3K, IL2RB, KIRREL2, KRTAP11-1, LENG9, LIPG, MIDN, MN1, NBPF8, PIK3IP1, PSG1, PSG7, RELB, SDHAF1, SERPINB8, TFF3, TRABD2B, TRAPPC6A, WDR88, ZFP36
Column: 74_129_TableS2.pdf-46-CBX4

Genes (27): ACOT11, ARHGEF16, ATAD3C, CALML6, CASZ1, CIROZ, GCSAML, HMCN1, IFNLR1, IRF6, KIF14, KLHL17, LDLRAD2, MFAP2, MMP23B, MSH4, NUP210L, PLEKHN1, RCC1, RNF223, RORC, SCNN1D, SPTA1, TAS1R3, TFAP2E, TNFRSF9, TTC34
Column: 74_129_TableS2.pdf-47-NBPF10

Genes (27): AKR7L, ARHGEF19, CDA, CELA2A, CLCNKA, CLCNKB, CNKSR1, CNR2, CROCC, DCDC2B, EPHA2, FAM110D, FAM167B, FCN3, FGR, HSPB7, IL22RA1, LCK, NPPB, RAB42, RHD, RUNX3, SERINC2, SPATA21, TINAGL1, TMEM51, UTS2
Column: 74_129_TableS2.pdf-48-LINC01134

Genes (24): ARMH1, ARTN, BARHL2, CLDN19, DIO1, DMBX1, ECHDC2, FAM151A, FAM229A, FOXD2, GJA4, HMGB4, MROH7, PDZK1IP1, PODN, RAD54L, SLC1A7, SLFNL1, TEKT2, TMCO2, TSPAN1, TTC4, UBE2U, ZC3H12A
Column: 74_129_TableS2.pdf-49-TSSK3

Genes (30): ACKR1, ATP1A4, BNIPL, C1orf226, CCDC190, CFAP141, EFNA4, EPS8L3, FCER1A, FCGR3B, INSRR, ITGA10, LENEP, LINGO4, LY9, MTMR11, MUC1, NPR1, PEAR1, POU5F1B, S100A14, S100A4, SLAMF7, SPATA46, TAFA3, TDRD10, TMOD4, TSACC, VHLL, VSIG8
Column: 74_129_TableS2.pdf-50-LOC100129046

Genes (23): CD34, CFH, COLEC11, DCDC2C, FASLG, FMO1, H3-4, HHIPL2, INAVA, MT1HL1, MYBPH, MYOG, OR11L1, OR2C3, PIGR, PM20D1, PRG4, PXDN, RGPD2, SERPINC1, SPMIP3, TEDDM1, ZNF692
Column: 74_129_TableS2.pdf-51-MIR1255B2

Genes (27): ABHD1, ACTG2, ANKRD53, CENPA, FZD7, GAREM2, GPR35, HAAO, IL1R2, ITPRIPL1, KRTCAP3, LHCGR, MLPH, NEB, NOTO, NT5C1B, OXER1, PAX3, PLEKHH2, PROM2, SIX2, SIX3, SNED1, STPG4, SULT1C2, TFCP2L1, TOGARAM2
Column: 74_129_TableS2.pdf-52-MFSD2B

Genes (29): AMIGO3, ATP13A4, CAV3, CCR2, CCR8, CIDEC, CIMIP7, COL7A1, COL8A1, CRIPTO, DLEC1, GHRL, GMNC, GNAT1, IGF2BP2, IHO1, IL20RB, MECOM, MST1, MST1R, NBEAL2, PDCD1, PTH1R, SCLY, SPSB4, TMEM89, VGLL3, WWTR1, ZMYND10
Column: 74_129_TableS2.pdf-54-ESPNL

Genes (23): ADAMTS2, ADH1A, ANKHD1-EIF4EBP3, ANKRD37, BTNL8, C7, CCNA2, EBF1, GLRA1, HAND2, HPGD, IL17B, IRX1, IRX2, MGARP, MROH2B, OCLN, PABPC4L, PCDHGA1, SLC12A7, TKTL2, UCP1, ZDHHC11
Column: 74_129_TableS2.pdf-57-NKX6-1

Genes (27): ADGRG6, ARMH2, BMP6, C6orf132, CYP39A1, DOK3, EFCAB9, FGFR4, GABRR1, GMPR, H3C3, HK3, HUS1B, KCNK5, MAK, MDGA1, OR2B6, OR2H1, OR2H2, RAET1E, RNF144B, SLC17A3, SLC17A4, SMOC2, SOX4, TBX18, TLX3
Column: 74_129_TableS2.pdf-59-GABRP

Genes (23): ARMC12, CRIP3, CYP21A2, DDX39B, KHDC1L, LGSN, LTA, LY6G5C, LY6G6C, LY6G6F, MCCD1, MICA, MPIG6B, POU5F1, PRICKLE4, PSORS1C2, PTCRA, SCUBE3, SLC44A4, TEAD3, TENT5A, TFAP2B, TULP1
Column: 74_129_TableS2.pdf-60-HLA-F-AS1

Genes (23): ABCB5, C6orf118, CALHM5, CASTOR2, CPA1, DNAH11, FHL5, FRMD1, GARIN1A, GBX1, GRID2IP, LAMB4, MYCT1, NOX3, NPC1L1, RASA4, SLC13A4, SMO, SPDYE8, TBX20, TNS3, UPK3B, VNN1
Column: 74_129_TableS2.pdf-61-GABRR2

Genes (24): BAIAP2L1, COL1A2, FEZF1, FSCN3, KCP, LMOD2, LSMEM1, MGAM, MYL10, OPN1SW, OR2F2, OR9A4, PCOLCE, PILRA, POLR2J3, PON1, PRKRIP1, PRSS37, SLC26A3, SPACDR, SPDYE3, SPDYE6, TAS2R38, TSGA13
Column: 74_129_TableS2.pdf-63-FDPSP2

Genes (23): C9orf153, C9orf50, CCL21, CFAP77, COL27A1, FOXH1, GPR20, IFNA14, IZUMO3, MLANA, MROH6, PGM5, PKN3, PNPLA7, SHOC1, SIT1, SLURP1, SPAAR, SPATA31G1, TMEM252, TMEM71, TPM2, WDR97
Column: 74_129_TableS2.pdf-65-PCAT1

Genes (24): ARL13A, AWAT2, CIMIP2A, CLIC3, CRIPTO3, CYSRT1, DGAT2L6, EHMT1, ENTPD8, FOXP3, GAGE10, GCNA, ITGB1BP2, KIAA1210, MXRA5, OR13H1, PRICKLE3, RBMXL3, SLC25A53, SOWAHD, TMEM210, VCX3B, XKRX, ZNF630
Column: 74_129_TableS2.pdf-67-MAMDC4

Genes (30): ANO9, ASCL3, C11orf16, CHRNA10, CRACR2B, CSRP3, DBX1, DRD4, EPS8L2, F2, FAM180B, IGF2, KRTAP5-2, LARGE2, LMNTD2, MISFA, MUC5B, MYBPC3, MYOD1, OR10V1, OR51E1, OR52B4, OR52B6, OR56A4, PGA5, RAPSN, SCGB1C1, SMTNL1, TRPM5, VWCE
Column: 74_129_TableS2.pdf-70-PGR

Genes (32): ATG16L2, C11orf86, CABP4, CATSPER1, CATSPERH, CCDC88B, CDC42BPG, FGF3, FOLR1, FOLR3, GPHA2, GPR152, IL18BP, KCNK7, KCTD14, MRGPRD, MRGPRF, NAALADL1, OMP, OR2AT4, OVOL1, P2RY2, P4HA3, PHOX2A, PLAAT2, PLCB3, RBM14, SLC22A12, SPDYC, TBX10, THRSP, UCP3
Column: 74_129_TableS2.pdf-71-C11orf98

Genes (25): ACRBP, ANO2, APOA5, CASP12, CXCR5, FOXM1, FXYD2, HPD, HSPB2, JAML, KRT18, LAG3, LHX5, MMP10, MMP19, MYRFL, NHERF4, NTF3, PLEKHG6, SLC38A4, SLC6A12, STAB2, TBX5, TMPRSS12, TRPV4
Column: 74_129_TableS2.pdf-72-LOC101929295

Genes (30): A2ML1, ACKR5, ALX1, CCDC38, CLEC12A, CLEC1B, CYP27B1, DAO, ENDOU, FAM90A1, FOXN4, GAS2L3, GDF11, GLI1, GYS2, HAL, HIGD1C, IL23A, KLRD1, KRT8, NFE2, NPFF, OR8S1, PMCH, PMEL, PRB4, REP15, RERGL, SLC39A5, STAC3
Column: 74_129_TableS2.pdf-73-POU5F1P3

Genes (27): ADCY4, AJUBA, CBLN3, DLGAP5, FITM1, GARIN2, GPHB5, GZMH, IFI27, LTBP2, NFATC4, NOXRED1, OTX2, PABPN1, PAPLN, PGF, POLE2, PSMB11, RNASE13, SAMD4A, SIX1, SYNE2, TGM1, TOMM20L, TPPP2, TSHR, ZFHX2
Column: 74_129_TableS2.pdf-75-RALGAPA1P1

Genes (27): AMN, ATP10A, C15orf62, CEP152, CILP, CRIP1, DLL4, FOXB1, GOLGA6L2, GOLGA8K, HYPK, IL16, ITGA11, KBTBD13, LCTL, NUTM1, PAQR5, PHGR1, PLA2G4B, PPP1R14D, RBPMS2, SERINC4, SPINT1, SPTBN5, TEX22, WDR76, ZBTB42
Column: 74_129_TableS2.pdf-76-MIR151B

Genes (23): BRICD5, C16orf90, C1QTNF8, CCDC154, CCDC78, CLDN6, CLDN9, DNAAF8, DNASE1L2, EME2, EMP2, GREP1, IL32, MMP25, NLRC3, NOXO1, NTN3, PAM16, PRSS22, RNF151, SOCS1, SRL, TPSG1
Column: 74_129_TableS2.pdf-78-LOC105371184

Genes (25): ACSM1, AGRP, ATP2A1, CCDC102A, CCL22, ELMO3, ESRP2, FIMP1, GDPD3, HSD3B7, HSF4, IRX5, IRX6, ITGAD, LAT, NPIPB4, NUPR1, PLA2G10, PRSS53, PRSS8, RRAD, SLC5A2, SULT1A2, TMED6, ZP2
Column: 74_129_TableS2.pdf-79-LOC101927311

Genes (24): ALOX12, ATP2A3, CDRT15, CDRT4, CLEC10A, FAM20A, FBXW10B, FLCN, GP1BA, HIC1, JMJD6, MFSD6L, OVCA2, PIMREG, SERPINF2, SLC35G6, SPEM1, ST6GALNAC2, TAX1BP3, TLCD2, TMEM238L, TMEM88, TNK1, XAF1
Column: 74_129_TableS2.pdf-81-ABCC3

Genes (28): AOC2, AOC3, ASB16, C17orf78, CCL5, CRYBA1, ETV4, GAST, GJC1, HEATR9, HIGD1B, HROB, HSD17B1, HSPB9, KCNJ18, KRT15, KRT19, KRT20, LGALS9B, MFAP4, NAGS, SEBOX, SLC47A2, SLFN13, SLFN14, TCAP, VTN, ZNF385C
Column: 74_129_TableS2.pdf-82-FLJ35934

Genes (26): CARD14, CATSPERD, CBX2, CCDC40, CFAP53, COL5A3, CYP4F8, ELOA2, FSCN2, GATA6, LRRC45, NFATC1, NWD1, PDE6G, PMAIP1, PPP1R27, PVALEF, SALL3, SIGLEC15, SIX5, SKOR2, TLE2, TSPAN10, TXNDC2, WDR62, ZNF750
Column: 74_129_TableS2.pdf-84-ENGASE

Genes (32): ANGPTL8, APBA3, ATP8B3, BEST2, CD209, CFD, CIMAP1D, DAND5, EFNA2, FCER2, GZMM, KANK2, MKNK2, NLRP4, PCP2, PLIN4, PLIN5, PSPN, RAX2, RGL3, SH2D3A, TJP3, TLE6, TMPRSS9, TNFSF14, TRIP10, TSPAN16, ZNF177, ZNF20, ZNF560, ZNF69, ZNF878
Column: 74_129_TableS2.pdf-85-SEC1P

Genes (31): ANKLE1, BST2, C19orf67, CALR3, CAPN12, CCER2, CCNP, CYP2A6, EPHX3, ETV2, F2RL3, FXYD3, GGN, IQCN, MIA, NCCRP1, NFKBID, NIBAN3, NOTCH3, NXNL1, OR10H5, OVOL3, PODNL1, RASGRP4, RLN3, SELENOV, SLC7A9, SYNE4, UPK1A, USHBP1, ZBTB32
Column: 74_129_TableS2.pdf-86-MIR24-2

Genes (32): BCAT2, CCDC61, CCDC8, CEACAM1, CEACAM16, CEACAM4, CKM, CXCL17, CYP2F1, DKKL1, DMPK, EGLN2, ERICH4, EXOC3L2, FOXA3, FUT2, HIF3A, HRC, IGSF23, IZUMO1, KASH5, KCNN4, LHB, NANOS2, NTF4, NTN5, ODAD1, PINLYP, RCN3, SACK1E, SRRM5, TEAD2
Column: 74_129_TableS2.pdf-87-CYP2A7

Genes (32): ACP4, ADAM33, COX6B2, CST1, CST7, EPS8L1, ERVV-1, GNRH2, IZUMO2, KLK14, LPIN3, MYBL2, NCR1, NINL, NPEPL1, RIPOR3, RNF225, SBK2, SBK3, SDCBP2, SIGLEC1, SIGLEC16, SLA2, SLC52A3, SPACA6, TCF15, TMC2, TMEM238, TMEM86B, TSKS, ZNF552, ZSCAN4
Column: 74_129_TableS2.pdf-88-ADM5

Paper: PMC11995938
